Paper: PMC10862482 (part 4 of 4)
Gene lists read by software from the paper's tables and supplementary files (Rummagene). Names were converted to human gene symbols, whatever the organism studied; row order is not kept.

Column: Table_1.xlsx-Supplementary_Table_6-Supplementary_Table_6_The_significant_functional_genes_detected_by_SMR
Genes (122): ACSL6, ADORA2B, ANAPC4, ANKS1A, ARHGEF7, ARL14EP, ASTN2, BCL2L13, BPTF, BTN2A2, CCDC171, CCND3, CCNH, CCNT2, CHDH, CHID1, COA8, COMMD10, CRIPT, DCST1, DCST2, DDX42, DHRS11, DNAJC16, DNALI1, EFNA1, FBF1, FBXL18, FRS3, FUT2, GGNBP2, GSDMA, H2BC11, HIP1, HIVEP1, HMBS, HOXA9, HROB, HSD17B12, IFT38, IGHMBP2, IL10RB, INO80E, INVS, KCNH2, KCTD13, KPNA2, KRTCAP2, LEPROT, LIMD1, LMNA, LRRC1, MADD, MAMSTR, MAP3K3, MED24, MMAB, MST1R, N4BP2L2, NBEAL1, NCAN, NPC1, NTHL1, NUP210, OAS1, OAS3, OGFOD1, ONECUT1, OPRL1, OTUD4, PABPC4, PNPLA2, POFUT3, PPM1M, PPP1CB, RAD9B, RAP2A, RBM6, REEP3, REEP5, RHEBL1, RIT1, RMC1, RMDN1, SCN2A, SLC41A1, SLC7A6, SMPD3, SNRPC, SNX19, STK32C, STX4, STYXL1, SUOX, TANGO2, THBS3, TIPIN, TMPRSS2, TRAF3, TRIM65, TRMT61B, TSPAN4, TTC19, TUFM, UBASH3B, UBTF, UBXN6, ULK4, VPS11, WWP1, XRCC3, YEATS4, ZBTB38, ZBTB7A, ZCCHC4, ZKSCAN4, ZNF165, ZNF3, ZNF839, ZSCAN29, ZSCAN9, ZSWIM7

Column: Table_1.xlsx-Supplementary_Table_6-Unnamed_2
Genes (120): ACSL6, ADORA2B, ANAPC4, ANKS1A, ARHGEF7, ARL14EP, ASTN2, BCL2L13, BPTF, BTN2A2, CCDC171, CCND3, CCNH, CCNT2, CHDH, CHID1, COA8, COMMD10, CRIPT, DCST1, DCST2, DDX42, DNAJC16, DNALI1, EFNA1, FBF1, FBXL18, FRS3, FUT2, GSDMA, H2BC11, HIP1, HIVEP1, HMBS, HOXA9, HROB, HSD17B12, IFT38, IGHMBP2, IL10RB, INO80E, INVS, KCNH2, KCTD13, KPNA2, KRTCAP2, LEPROT, LIMD1, LMNA, LRRC1, MADD, MAMSTR, MAP3K3, MED24, MMAB, MST1R, N4BP2L2, NBEAL1, NCAN, NPC1, NTHL1, NUP210, OAS1, OAS3, OGFOD1, ONECUT1, OPRL1, OTUD4, PABPC4, PNPLA2, POFUT3, PPM1M, PPP1CB, RAD9B, RAP2A, RBM6, REEP3, REEP5, RHEBL1, RIT1, RMC1, RMDN1, SCN2A, SLC41A1, SLC7A6, SMPD3, SNRPC, SNX19, STK32C, STX4, STYXL1, SUOX, TANGO2, THBS3, TIPIN, TMPRSS2, TRAF3, TRIM65, TRMT61B, TSPAN4, TTC19, TUFM, UBASH3B, UBTF, UBXN6, ULK4, VPS11, WWP1, XRCC3, YEATS4, ZBTB38, ZBTB7A, ZCCHC4, ZKSCAN4, ZNF165, ZNF3, ZNF839, ZSCAN29, ZSCAN9, ZSWIM7
